Paper: PMC5493688
Source: Rummagene, which extracts columns of genes from supplementary tables. Genes are given as human symbols even where the study used another organism, and not in the table's order.

Column: 41598_2017_Article_3619.nxml--Receptor
Caption: the innate immune system, such as toll-like receptors (TLRs) and nucleotide-binding oligomerization domain (NOD)-like receptors3**1**  Toll-like receptors in gingival epithelial cellsTLR1TLR2TLR3TLR4TLR5TLR6TLR7TLR8TLR9TLR10NOD1NOD2
Genes (12): TLR3, TLR5, TLR7, TLR2, TLR9, TLR6, TLR8, TLR1, TLR4, NOD2, NOD1, TLR10
